Paper: PMC10160763
Source: Rummagene, which extracts columns of genes from supplementary tables. Genes are given as human symbols even where the study used another organism, and not in the table's order.

Column: main.nxml--UE7T-13; main.nxml--Unnamed_4
Caption: were also presented as ΔCT to avoid masking background expression using fold change normalization (**Table 1**)  Average ΔCT values of early marker genes in UE7T-13 and MG-63 from 6, 24, 48, and 72 h and their changes in response to osteogenic induction. *Statistically significant; Ns: not significantΔCTCOL1A1BMP2CTNNB1RUNX2WNT3AALPLSPP1
Genes (7): RUNX2, COL1A1, WNT3A, ALPL, CTNNB1, BMP2, SPP1

Column: mmc1.docx-0-Symbol
Caption: HELIYON-D-22-23518R2
Genes (10): IBSP, GAPDH, COL1A1, CTNNB1, BMP2, BGLAP, SPP1, ALPL, RUNX2, WNT3A
